Paper: PMC11548089
Gene lists read by software from the paper's tables and supplementary files (Rummagene). Names were converted to human gene symbols, whatever the organism studied; row order is not kept.

Column: polymers-16-03028.nxml-Table_1-Sample; polymers-16-03028.nxml-Table_2-Sample; polymers-16-03028.nxml-Table_3-Sample; polymers-16-03028.nxml-Table_4-Sample; polymers-16-03028.nxml-Table_5-Sample
Genes (7): C2, C3, C4A, C5, C6, C7, C9
